Paper: PMC9792448
Source: Rummagene, which extracts columns of genes from supplementary tables. Genes are given as human symbols even where the study used another organism, and not in the table's order.

Column: 41598_2022_Article_27020.nxml--Protein
Caption: Dual treatment with pembrolizumab and DPCP was associated with rebound increases of PD-**1**  Proteomic profiling of tissue samples highlighting responses to DPCP monotherapy (baseline to Day 80), pembrolizumab monotherapy (Day 80 to Day 202), and DPCP and pembrolizumab dual therapy (Day 202 to Day 385). Results are depicted as percent change between each time point. Bold text indicates increases in protein level, while italic text indicates decreases in protein levelLAG-3PD-1PD-L1CXCL1CXCL9CXCL10CXCL11GZMAIFNGIL-6IL-8MCP-1MCP-2MMP12TNFSF14CD70LAMP3CCL17
Genes (15): CCL2 GZMA CD274 CXCL10 MMP12 IFNG CCL17 TNFSF14 LAMP3 CD70 CXCL1 CCL8 IL6 CXCL11 CXCL9
